Paper: PMC6141698
Gene lists read by software from the paper's tables and supplementary files (Rummagene). Names were converted to human gene symbols, whatever the organism studied; row order is not kept.

Column: mmc1.xlsx-Supplementary_1-Lymphoma-related_64_Gene_Panel
Caption: Supplementary Table 1. Lymphoma-Related 64-Gene PanelSupplementary Table 2. Identification of Gene Mutations Among 22 PCNSL PatientsSupplementary Table 3. Signaling Pathway Distribution Among Mutation GenesSupplementary Table 4. Analysis of Gene Mutation Status with Prognostic IndicatorsSupplementary Table 5. Genes Mutation with Potential Targeted TherapySupplementary Table 6. Raw Data for Next-Generation Sequencing in 22 PCNSL Patients
Genes (10): BCL2 CDKN2A CDKN2B CREBBP CTNNB1 KIR2DL4 MET MFHAS1 PTEN TET2

Column: mmc1.xlsx-Supplementary_1-Unnamed_1
Genes (8): BCL6 BRAF DDX3X FAS FYN KIT RHOA STAT3

Column: mmc1.xlsx-Supplementary_1-Unnamed_2
Genes (8): ATG5 CCND1 DNMT3A KMT2D MYD88 PDGFRA SOCS1 TP53

Column: mmc1.xlsx-Supplementary_1-Unnamed_3
Genes (9): B2M CIITA DNMT3B FOXO1 ID3 MYC NOTCH1 TCF3 TNFAIP3

Column: mmc1.xlsx-Supplementary_1-Unnamed_4
Genes (8): CARD11 CXCR4 EP300 FOXO3 KIR3DL2 KRAS NOTCH2 TNFRSF14

Column: mmc1.xlsx-Supplementary_1-Unnamed_5
Genes (9): CD58 CD79A EZH2 IGH IRF4 MEF2B NRAS SPI1 XPO1

Column: mmc1.xlsx-Supplementary_1-Unnamed_6
Genes (9): ALK BCOR CD79B DENND2B GNA13 IDH2 ITPKB PIM1 PRDM1

Column: mmc1.xlsx-Supplementary_2-Identification_of_gene_mutations_among_twenty-two_PCNSL_patients
Genes (41): ALK ATG5 BCL2 BCL6 BCOR BRAF CARD11 CCND1 CD58 CD79A CD79B CDKN2A CIITA CREBBP CTNNB1 DDX3X DNMT3A EP300 FOXO1 FYN GNA13 ID3 IRF4 ITPKB KIR3DL2 KIT KMT2D KRAS MEF2B MYC NOTCH1 NOTCH2 PIM1 PRDM1 PTEN RHOA SOCS1 STAT3 STAT6 TNFAIP3 TP53

Column: mmc1.xlsx-Supplementary_3-Unnamed_2
Genes (40): ALK ATG5 BCL2 BCL6 BCOR BRAF CARD11 CCND1 CD58 CD79A CD79B CDKN2A CIITA CREBBP CTNNB1 DDX3X EP300 FOXO1 FYN GNA13 ID3 IRF4 ITPKB KIR3DL2 KIT KMT2D KRAS MEF2B MYC MYD88 NOTCH1 NOTCH2 PIM1 PRDM1 PTEN RHOA SOCS1 STAT3 STAT6 TP53

Column: mmc1.xlsx-Supplementary_4-Analysis_of_Gene_Mutation_Status_with_Prognostic_Indicators
Genes (11): CARD11 CD58 CD79B CREBBP GNA13 IRF4 ITPKB KMT2D PIM1 PRDM1 SOCS1

Column: mmc1.xlsx-Supplementary_5-Genes_mutation_with_potential_targeted_therapy
Genes (13): BCL2 CARD11 CD58 CREBBP EP300 GNA13 KMT2D MYC MYD88 PIM1 SOCS1 STAT3 TNFAIP3

Column: mmc1.xlsx-Supplementary_6-Gene
Genes (42): ALK ATG5 BCL2 BCL6 BCOR BRAF CARD11 CCND1 CD58 CD79A CD79B CDKN2A CIITA CREBBP CTNNB1 DDX3X DNMT3A EP300 FOXO1 FYN GNA13 ID3 IRF4 ITPKB KIR3DL2 KIT KMT2D KRAS MEF2B MYC MYD88 NOTCH1 NOTCH2 PIM1 PRDM1 PTEN RHOA SOCS1 STAT3 STAT6 TNFAIP3 TP53
